Paper: PMC5878113
Source: Rummagene, which extracts columns of genes from supplementary tables. Genes are given as human symbols even where the study used another organism, and not in the table's order.

Column: v1.xml-Table_1-Gene_name
Genes (17): PPP2CB, MAP2K1, PPP2R5D, CCNB2, CCNE2, CDC16, MAD2L2, MAD2L1, SPDYA, PTTG1, PPP2CA, ADCY7, CAMK2B, ANAPC4, SKP1, INS, ADCY1
